Paper: PMC11937470
Gene lists read by software from the paper's tables and supplementary files (Rummagene). Names were converted to human gene symbols, whatever the organism studied; row order is not kept.

Column: 12672_2025_2106_MOESM1_ESM.docx-0-Gene_Symbol
Genes (18): WTAP YTHDF1 EIF3A METTL16 IGF2BP3 SRSF10 NUDT21 YTHDF2 CBLL1 HNRNPA2B1 LRPPRC FTO PCIF1 METTL3 ELAVL1 RBM15 SETD2 CPSF6

Column: 12672_2025_2106_MOESM1_ESM.docx-1-Gene_Symbol; 12672_2025_2106_MOESM1_ESM.docx-1-Ensemble_ID
Genes (51): PSMC4 GOLGA1 APOL6 MACF1 DNAH11 SCNN1A IL13RA1 RICTOR LAX1 SHROOM4 CLIC6 CYB5B TAGLN KLHL11 PLXDC2 CHML DOCK2 SULF1 EGFR PLS3 SLCO3A1 DDX60 OLFML3 RASSF4 TMC5 RBBP8 WDR45B PTPRF XBP1 LPGAT1 TCERG1 MMP28 EPM2AIP1 NFIB HECTD1 ABCA3 ANKRD36C LTBP2 TNFRSF10B FANCL LRRN4 MRTFB TRIM24 SLIT3 IYD OTUD4 KHDC4 MACO1 KDM5A ZNF529 RGMB

Column: 12672_2025_2106_MOESM1_ESM.docx-2-Gene_Symbol; 12672_2025_2106_MOESM1_ESM.docx-2-Ensemble_ID; 12672_2025_2106_MOESM1_ESM.docx-3-Cell_line
Genes (56): ZNF704 PLXNA2 KLF6 ARL5A ANXA11 ABHD2 SRRM2 ANKRD36B EMILIN2 RBM47 ERRFI1 PLXNB2 ANKLE2 PTPRF NOL8 P4HB MACF1 CDK12 BTG1 SFTPA2 CERS6 EXOC7 ATL2 BCAM AKAP13 MRC1 HBP1 SH3GLB1 COBLL1 LGALS3BP TBC1D1 PMEPA1 CKAP4 PRKAR1A GOLGA3 ADARB1 AHNAK TM9SF4 RB1CC1 ABCA3 TCERG1 MARCKSL1 AP3D1 ALDH2 MYH10 NPNT KLHL24 BRPF3 IRS2 GALNT10 AKAP9 TPR AMOTL1 HPS4 MINK1 SNX1
